Paper: PMC4879770
Source: Rummagene, which extracts columns of genes from supplementary tables. Genes are given as human symbols even where the study used another organism, and not in the table's order.

Column: ijmsv13p0386.nxml--Genes
Caption: To validate the alteration of mRNAs by OCT**4**  Validation of the mRNAs expression by RT-QPCRMicroArrayAVILOCT4KDRCD34CD133S100A4SLC12A3S100PFOLR1IQCF1CD31VE-CadherinvW-Factor
Genes (16): A2M CCN5 FOLR1 FOLR3 FRMD3 GAGE5 GAGE8 GDA IQCF1 S100A4 S100P SLC12A3 SLC16A6 SNCG SVEP1 TENT5A

Column: ijmsv13p0386.nxml--mRNAs
Caption: To validate the alteration of mRNAs by OCT**4**  Validation of the mRNAs expression by RT-QPCRMicroArrayAVILOCT4KDRCD34CD133S100A4SLC12A3S100PFOLR1IQCF1CD31VE-CadherinvW-Factor
Genes (11): AVIL CD34 FOLR1 IQCF1 KDR PECAM1 POU5F1 PROM1 S100A4 S100P SLC12A3
